Gene lists read by software from the paper's tables and supplementary files (Rummagene). Names were converted to human gene symbols, whatever the organism studied; row order is not kept.

Genes (60): INVS PSMB5 SLC25A3 ATP1A3 SSR4 IGF2R ABCF1 NAP1L4 GEMIN5 ATP2A3 IRS4 EMD PSMD7 GTF3C4 CTPS1 P4HB NCBP1 SMARCC1 PSMB2 RPL38 HACD3 PSMA2 NASP TNPO1 RRBP1 SURF4 RAB14 RAP1B BBS9 ZC3HAV1 CA2 XRN2 FSIP2 ETFA DARS1 LYAR TFRC ELAVL1 ROCK2 PYGL TLN1 SRMS LAMA2 FBL HSD17B10 EIF3H RANGAP1 FKBP5 GSPT1 CORO6 AFDN DENND4C PRKAR1A DNAJA2 RAB10 DHX36 CYB5R3 RTN4 KRT1 TRIM21
Column: pbio.3001281.s010.xlsx-Fig3A-Unnamed_0
Caption: **p < 0.01, t test. The data underlying the figure can be found in **S1 Data**  Numerical data underlying all figures.(XLSX)  Click here for additional data file

Genes (54): SLC25A3 ROCK2 CYB5R3 CA2 ETFA CTPS1 IGF2R FSIP2 HACD3 LYAR DHX36 RAB10 TLN1 NCBP1 DARS1 RANGAP1 FBL SURF4 RPL38 HSD17B10 FKBP5 RTN4 PSMD7 BBS9 PSMB2 LAMA2 GSPT1 CORO6 TFRC ATP1A3 SMARCC1 RAP1B XRN2 ZC3HAV1 NASP AFDN PSMA2 ABCF1 TNPO1 SRMS RRBP1 IRS4 EIF3H DENND4C ELAVL1 EMD PSMB5 RAB14 PYGL GTF3C4 SSR4 GEMIN5 INVS ATP2A3
Column: pbio.3001281.s009.xlsx-SpectralCounts-Gene_Name
Caption: All relevant data are within the paper and its **Supporting Information files**  Candidate SRMS substrates identified by substrate-trap IP and mass spectrometry.Spectral counts from each experiment are given.(XLSX)  Click here for additional data file

Paper: PMC8202955
